Paper: PMC12469522
Gene lists read by software from the paper's tables and supplementary files (Rummagene). Names were converted to human gene symbols, whatever the organism studied; row order is not kept.

Column: gels-11-00736.nxml-Table_2-Gene_Gene_Abbreviation
Genes (8): COL1A2, COL2A1, COL6A1, IL6, ITGA5, ITGB1, MMP3, SOX9
